Source: Rummagene, which extracts columns of genes from supplementary tables. Genes are given as human symbols even where the study used another organism, and not in the table's order.

Genes (34): ARRDC3 EFHB ESRRA ETV7 LMO3 MAFG MAT2A MCOLN1 MGST2 MTHFD2 MYO5A NAT8 NAV3 NXN PAK6 PGS1 PIK3C3 PMS1 POU3F4 PPY PRKCZ PSME2 RAB11FIP3 RAB3IP RASGEF1C RELB RPS6KA2 SLFN11 TBX20 XPR1 ZBTB17 ZFP1 ZNF2 ZNF630
Column: 12864_2024_10508_MOESM4_ESM.xlsx-Sheet1-Unnamed_780

Genes (34): ASPNAT BOK EFHC1 ETV7 FEZF2 LMO4 MBD1 MEIS3 MFSD12 MICAL3 MTIF2 MYO5B NAXD OBSCN PAN3 PHKG2 PIK3CA PMS2 POU4F1 PRKD1 PRKRA PSME3 RAB11FIP4 RALGDS RASGRF1 RFX1 RPS6KA3 SLK TBX21 ZACN ZBTB25 ZFP14 ZNF202 ZNF639
Column: 12864_2024_10508_MOESM4_ESM.xlsx-Sheet1-Unnamed_781

Genes (34): CADM4 EFHD1 FEZF2 FOXA1 LMO7 MBD2 MEOX2 MICALL1 MTM1 MYO5C NAXE NCCRP1 OGFOD1 PANK1 PI4K2A PIK3CB PMVK POU4F2 PRKDC PSME4 PSMF1 RAB11FIP5 RANBP1 RASGRF2 RPS6KA4 RUVBL2 SLC33A2 SMARCA1 TBX22 ZBTB32 ZDHHC13 ZFP37 ZNF217 ZNF641
Column: 12864_2024_10508_MOESM4_ESM.xlsx-Sheet1-Unnamed_782

Genes (34): CALR EFHD2 FOXA1 FOXA3 LMX1A MBD3 MINK1 MNT MTMR1 MYO6 NCOA3 NEK1 OGT PANK3 PI4K2B PIK3CD PNCK POU4F3 PRKG1 PSPH RAB29 RAB3IP RANGRF RASGRP1 RPS6KA5 SCRT1 SLC67A2 SMARCA4 TBX3 ZBTB39 ZDHHC17 ZFP62 ZNF24 ZNF644
Column: 12864_2024_10508_MOESM4_ESM.xlsx-Sheet1-Unnamed_783

Genes (33): ABCB10 CBLC EFL1 FOXA3 FOXC2 LMX1B MKKS MTMR10 MXD3 MYO7A NDST2 NDUFS2 NEK10 OMA1 PANK4 PIF1 PIK3CG POU6F2 PPIP5K1 PRKG2 PSTPIP1 RAB3GAP1 RALGDS RASA3 RASGRP2 RPS6KA6 SMARCA5 SOX4 TBX4 ZBTB48 ZFP92 ZNF25 ZNF648
Column: 12864_2024_10508_MOESM4_ESM.xlsx-Sheet1-Unnamed_784

Genes (34): ABCB6 CCDC88A EFTUD2 FOXC2 FOXJ2 LNPEP MBL2 MKNK1 MTMR12 MYF6 MYO7B NDST3 NDUFS3 NEK11 OTUB2 PAPOLA PIK3C2A PIK3R4 PPARA PPIP5K2 PRKX PTH1R RAB3GAP2 RANBP1 RASGRP3 RASGRP4 RPS6KB1 SMARCAD1 SP1 TBX5 ZBTB7B ZIC2 ZNF260 ZNF652
Column: 12864_2024_10508_MOESM4_ESM.xlsx-Sheet1-Unnamed_785

Genes (34): ABCB8 CCL21 EGF FOXJ2 FOXK2 LNPK MCCC1 MKNK2 MTMR14 MYO9A NDUFAF5 NDUFV1 NEK2 NEUROD4 OTUD1 PAPOLG PIK3C2B PIKFYVE PPARD PRKAA2 PRP4K PTPA RABGAP1 RANGRF RCAN1 RCC1 RPS6KB2 SMARCAL1 SREBF1 TCERG1 ZFP90 ZIC3 ZNF263 ZNF655
Column: 12864_2024_10508_MOESM4_ESM.xlsx-Sheet1-Unnamed_786

Genes (34): ABCC10 CCL22 EGFL6 FOXK2 FOXS1 LNX1 MCM2 MLH1 MTMR2 MYO9B NDUFV2 NEDD4 NEK3 NFAT5 OTUD3 PAPSS1 PIK3C2G PIM2 PPARGC1A PRKACA PRPS1 PTPRG RABGEF1 RASA3 RCAN2 RGS11 RPS6KC1 SMC1A STAT6 TCERG1L ZGPAT ZIC5 ZNF276 ZNF662
Column: 12864_2024_10508_MOESM4_ESM.xlsx-Sheet1-Unnamed_787

Genes (34): ABCC3 CCL25 EGFLAM FOXS1 GATA1 LNX2 MCM3 MLKL MTMR3 N4BP2 NEDD4L NEK5 NFYC NOX5 OTUD4 PAPSS2 PIK3C3 PIM3 PQBP1 PRKACB PSKH1 PTPRM RAC1 RASGRP4 RCAN3 RGS14 RPS6KL1 SMC1B TBR1 TCF12 ZIC1 ZKSCAN5 ZNF277 ZNF664
Column: 12864_2024_10508_MOESM4_ESM.xlsx-Sheet1-Unnamed_788

Genes (33): ANO9 CCL26 EGFR GATA1 GFI1B MCM4 MMACHC MTMR4 NADSYN1 NEK1 NEK6 NKX2-1 ORAI1 OTUD5 PARP1 PIK3CA PIP4K2A PRDM1 PRKAG1 PSMC1 PTPRO RAC2 RCC1 RCC1L RGS16 RRM1 SMC2 TBX1 TCF15 ZKSCAN7 ZNF10 ZNF280C ZNF667
Column: 12864_2024_10508_MOESM4_ESM.xlsx-Sheet1-Unnamed_789

Genes (33): APOA2 CD151 EGLN3 GFI1B GMEB1 MCM6 MME MTMR6 NARS2 NEK10 NEK7 NKX3-1 OTUD6A P2RX2 PARS2 PIK3CB PIP4K2B PRDM12 PRKAG2 PSMC2 PTPRT RACGAP1 RECK RGS11 RGS18 RTCA SMC3 TBX2 TCF21 ZNF112 ZNF133 ZNF280D ZNF668
Column: 12864_2024_10508_MOESM4_ESM.xlsx-Sheet1-Unnamed_790

Genes (33): AQP3 CD70 EGR1 GMEB1 GTF2A1 MCM8 MOCOS MTMR7 NAV2 NEK11 NEK8 NKX6-2 OTUD6B PANX2 PBK PIK3CD PIP4K2C PRDM14 PRKAG3 PSMC6 PTS RACK1 REM1 RGS14 RIPK3 RUNX1 SMC5 TBX6 TCF23 ZNF12 ZNF134 ZNF281 ZNF683
Column: 12864_2024_10508_MOESM4_ESM.xlsx-Sheet1-Unnamed_791

Genes (33): ASIC3 CDK5R1 EGR3 GTF2A1 HAND1 MCM9 MORC2 MTMR8 NAV3 NEK2 NEK9 NPAS1 OTUD7A PC PGRMC2 PIK3CG PIP5K1A PRDM15 PRKCA PSTK PTX3 RAD18 RETNLB RGS16 RNH1 RUNX2 SMCHD1 TCF3 TCF7 ZNF140 ZNF143 ZNF287 ZNF704
Column: 12864_2024_10508_MOESM4_ESM.xlsx-Sheet1-Unnamed_792

Genes (33): ATG2A CERS1 EHD1 HAND1 HES2 MCMDC2 MRAS MTMR9 NAXD NEK3 NIM1K NR1I3 OTULIN PCCA PIK3R4 PIP5K1B PKD1L2 PRDM16 PRKCB PTK2 PYGL RAD51 RGCC RGS18 RPL37 RUNX3 SMG1 TCF4 TEAD3 ZNF146 ZNF165 ZNF317 ZNF711
Column: 12864_2024_10508_MOESM4_ESM.xlsx-Sheet1-Unnamed_793

Genes (33): ATG9A CIB2 EHD3 HES2 HES3 ME1 MSH2 MUS81 NDNF NEK5 NKIRAS1 NR2E1 OVCH2 PCK1 PIKFYVE PIP5K1C PRDM2 PRKCD PSTPIP2 PTK7 QPRT RAD9A RGL1 RPS7 RUVBL1 SBF1 SNRK TCF7L1 TFAP4 ZNF148 ZNF175 ZNF335 ZNF713
Column: 12864_2024_10508_MOESM4_ESM.xlsx-Sheet1-Unnamed_794

Genes (33): ATP13A2 CLPTM1 EHD4 HES3 HES7 ME2 MSH3 MYO19 NEK1 NEK6 NKIRAS2 NR2F1 P3H1 PCK2 PIM2 PIP5KL1 PRDM4 PRKCE PTPA QTRT2 RADIL RASA3 RGL2 RYK SBF1 SCT SNRNP200 TCF7L2 TFDP1 ZNF174 ZNF18 ZNF33B ZNF75D
Column: 12864_2024_10508_MOESM4_ESM.xlsx-Sheet1-Unnamed_795

Genes (33): ATP1A3 CLU EHHADH HES7 HIF3A MECP2 MSH6 MYO1E NEK10 NEK7 NLK NR2F6 P3H2 PDE10A PIM3 PKDCC PRDM5 PRKCH PYGL RAB11FIP2 RALA RGN SARS2 SCN1B SEMA3F SERPINE1 SPAST TCFL5 THAP11 ZNF180 ZNF182 ZNF366 ZNF764
Column: 12864_2024_10508_MOESM4_ESM.xlsx-Sheet1-Unnamed_796

Genes (33): AFG2A ATP2A2 CNPY3 EIF2AK1 HIF3A HNF4A MELK MTG1 MYO9B NEK11 NEK8 NME1 NRL P4HA1 PDE11A PIP4K2A PKMYT1 PRIM2 PRKCI QRSL1 RAB11FIP3 RALB RGP1 SBK1 SEC61A2 SERPINF1 SGSM3 TDRD3 TWIST1 ZNF189 ZNF197 ZNF367 ZNF770
Column: 12864_2024_10508_MOESM4_ESM.xlsx-Sheet1-Unnamed_797

Genes (33): AFG2B ATP6V0C CNTF EIF2AK2 HNF4A HOXA11 MERTK MTG2 MYSM1 NEK2 NEK9 NME2 OVOL1 P4HA2 PDE2A PIP4K2B PKN2 PRKCQ PRKDC RAB11FIP4 RAD17 RALBP1 RGS1 SCYL2 SGSM3 SH3BP5L SLC10A6 TEAD1 USF2 ZNF2 ZNF213 ZNF385D ZNF771
Column: 12864_2024_10508_MOESM4_ESM.xlsx-Sheet1-Unnamed_798

Genes (33): ATP6V0D1 CTNND1 EIF2AK3 HOXA11 HOXA4 MET MTHFD1 N4BP1 NEK3 NELL1 NME4 P4HA3 PATZ1 PDE4B PIP4K2C PKN3 PRKCZ PRMT5 RAB3IL1 RAD50 RANBP17 RGS10 SCYL3 SH3BP5L SLC13A5 SMCR8 SPEG TEAD4 ZBTB1 ZNF202 ZNF219 ZNF408 ZNF777
Column: 12864_2024_10508_MOESM4_ESM.xlsx-Sheet1-Unnamed_799

Genes (33): ATP6V1E1 CX3CL1 EIF2AK4 HOXA4 HOXA7 MFHAS1 MTHFD1L N4BP2 NEK5 NEURL1 NME6 PAK2 PDE4D PHOX2A PIP5K1A PLK2 PRKD1 PROX1 RAB9B RAD51 RANBP9 RGS12 SEPHS1 SLC16A10 SLN SPG7 SYDE2 TFAP2A ZBTB14 ZNF217 ZNF23 ZNF41 ZNF782
Column: 12864_2024_10508_MOESM4_ESM.xlsx-Sheet1-Unnamed_800

Genes (33): BAX DLL1 EIF2B2 HOXA7 HOXB3 MFN1 MTHFD2 NAAA NEK6 NEURL1B NME7 PAK3 PDE6H PIP5K1B PITX3 PLK3 PRKDC PROX2 RABEP1 RAD51B RANGAP1 RGS2 SGK1 SLC16A11 SMCR8 SPHK1 TBC1D10A TFAP2B ZBTB17 ZNF232 ZNF24 ZNF410 ZNF79
Column: 12864_2024_10508_MOESM4_ESM.xlsx-Sheet1-Unnamed_801

Genes (33): BEST2 DLL4 EIF4A2 HOXB3 HOXB7 MFN2 MTIF2 NAALAD2 NEK7 NEURL2 NMNAT1 PAK4 PDGFRA PIP5K1C PLSCR1 PLXNA1 PRKG1 PRRX1 RABL3 RAD51D RAP1A RGS4 SGK2 SLC16A13 SOCS4 SPO11 TBC1D10B TFAP2C ZBTB24 ZNF239 ZNF25 ZNF423 ZNF792
Column: 12864_2024_10508_MOESM4_ESM.xlsx-Sheet1-Unnamed_802

Genes (33): CACNA1G EFEMP1 EIF4A3 HOXB7 HOXC10 MICAL3 MTOR NADSYN1 NEK8 NEURL3 NMNAT3 PAK5 PDGFRB PIP5KL1 PLXNA2 PPARG PRKG2 PRRX2 RACK1 RAD54B RAP1GAP RGS6 SHPRH SLC16A3 SPINK4 SRC TBC1D21 TFAP2D ZBTB25 ZNF248 ZNF260 ZNF438 ZNF81
Column: 12864_2024_10508_MOESM4_ESM.xlsx-Sheet1-Unnamed_803

Genes (33): CACNB3 EFNA1 EIF4G1 HOXC10 HOXC13 MINK1 MTPAP NAGA NEK9 NFS1 NMUR2 PAK6 PDIK1L PKDCC PLXNA4 PRKX PSMC3IP RAD18 RAD54L RAPGEF4 RARG RGS7 SIK1 SLC17A3 SRCAP SYDE2 TBCD TFAP2E ZBTB32 ZNF263 ZNF3 ZNF445 ZNF84
Column: 12864_2024_10508_MOESM4_ESM.xlsx-Sheet1-Unnamed_804

Genes (33): CACNG6 EFNA4 EIF5B HOXC13 HOXC8 MKKS MTRR NAPEPLD NELL1 NFX1 NNT PALD1 PDK2 PKMYT1 PLXNB1 PRP4K PTF1A RAD50 RAPGEF4 RAPGEF6 RELB RGS8 SIK3 SLC17A4 SRPK2 TBC1D10A TFB1M TGFB1 ZBTB39 ZNF276 ZNF300 ZNF449 ZSCAN20
Column: 12864_2024_10508_MOESM4_ESM.xlsx-Sheet1-Unnamed_805

Genes (33): CHRNA2 EFNB3 ELAC1 HOXC8 HOXD11 MKNK1 MUSK NAPSA NELL2 NHLRC3 NOS1 PAM PDK3 PKN2 PLXNB3 PRPS1 PTGES2 RAD51 RARA RARS2 RFX1 RGS9 SLC17A5 SLC22A4 STK10 TBC1D10B TFB2M TPX2 ZBTB48 ZNF277 ZNF319 ZNF467 ZSCAN29
Column: 12864_2024_10508_MOESM4_ESM.xlsx-Sheet1-Unnamed_806

Genes (33): ACTN4 CHRNA3 ELOF1 EMILIN1 HOXD11 HOXD13 MKNK2 MYH1 NAV2 NID1 NIM1K NOS2 PAMR1 PDK4 PKN3 PLXNC1 PSKH1 PURA RAD52 RASA1 RBKS RHOH SCRT1 SLC17A6 SLC22A5 STK11 TBC1D21 TFDP2 TTR ZBTB7B ZNF280C ZNF322 ZNF483
Column: 12864_2024_10508_MOESM4_ESM.xlsx-Sheet1-Unnamed_807

Genes (33): ASCL4 CHRNB2 ELP3 FGF10 HOXD13 HSF1 MLH1 MYH11 NAV3 NIM1K NLK NPR1 PAN3 PDPK1 PLK2 PMS1 PSMC1 PURB RALYL RASGRP3 RECQL5 RIC1 SHOX2 SLC18B1 SLFN11 STK17A TBCD TFE3 UCN2 ZBTB8B ZNF280D ZNF329 ZNF484
Column: 12864_2024_10508_MOESM4_ESM.xlsx-Sheet1-Unnamed_808

Genes (32): ATF2 CLCA1 FGF17 HSF1 HSF5 MLKL MYH14 NCEH1 NINJ1 NME1 NPR2 PAPLN PDXK PLK3 PMS2 PSMC2 PURG RAP1GAP RASSF5 RFC1 RIN2 SLC1A5 SLK SOX4 STK17B TFEB TFPI2 VEGFB ZFP90 ZNF281 ZNF333 ZNF496
Column: 12864_2024_10508_MOESM4_ESM.xlsx-Sheet1-Unnamed_809

Genes (33): ATMIN CLCA2 ENDOD1 FGF21 HSF5 JUNB MMACHC MYH15 NCSTN NKIRAS1 NME2 NQO2 PAPPA PEAK1 PLXNA1 PMVK PSMC6 RABGEF1 RASAL3 RB1 RFC2 RIN3 SLC22A16 SMARCA1 SP1 STK24 TFEC TGFB1 VGF ZGPAT ZNF287 ZNF34 ZNF510
Column: 12864_2024_10508_MOESM4_ESM.xlsx-Sheet1-Unnamed_810

Genes (33): ATOH7 CLCC1 ENDOU FGR JUNB KLF1 MOCOS MYH2 NDST2 NKIRAS2 NME4 NRK PAPPA2 PFKFB1 PLXNA2 PNCK PSTK RAD18 RASGRP1 RB1CC1 RFC4 RINL SLC22A17 SMARCA4 SREBF1 STK26 TGFB1I1 TIMP3 WNK1 ZIC1 ZNF317 ZNF35 ZNF513
Column: 12864_2024_10508_MOESM4_ESM.xlsx-Sheet1-Unnamed_811

Genes (33): BCL6B CLIC1 ENO1 FIZ1 KLF1 LHX8 MOCS2 MYH7 NDST3 NLK NME6 NSF PARK7 PFKFB2 PLXNA4 PNPLA3 PTK2 RAD23B RASSF3 RBSN RFC5 ROCK1 SLC22A6 SMARCA5 STAT2 STK3 TGIF1 TPX2 WNT10B ZIC4 ZNF335 ZNF354A ZNF516
Column: 12864_2024_10508_MOESM4_ESM.xlsx-Sheet1-Unnamed_812

Genes (32): BNC1 CNGA4 ENO3 FLNA LHX8 MORC2 MYH7B NEIL1 NME1 NME7 NT5C1A PARL PFKFB3 PLXNB1 POPDC2 PTK7 RAD50 RB1 RBX1 RFK RP2 SLC22A8 SMARCAD1 STAT6 STK31 THAP1 TXNIP WNT3A ZNF10 ZNF33B ZNF384 ZNF518A
Column: 12864_2024_10508_MOESM4_ESM.xlsx-Sheet1-Unnamed_813

Genes (30): BRF2 CPLX3 ENO4 FLRT3 MRAS MYH9 NEIL2 NME2 NME9 NT5C2 PARP1 PFKFB4 PLXNB3 PPIP5K1 PTPA RAD51 RBBP8 RCAN3 RHOBTB3 RPS15 SLC23A3 SMARCAL1 STK32A TBR1 THRA WFIKKN1 ZNF133 ZNF366 ZNF404 ZNF518B
Column: 12864_2024_10508_MOESM4_ESM.xlsx-Sheet1-Unnamed_814

Genes (30): CALCOCO1 DDX23 ENOPH1 FNTA MRC1 MYLK NEIL3 NME4 NMNAT1 NT5C3A PARP11 PFKL PLXNC1 PPIP5K2 PYGL RAD51AP1 RBKS RCC2 RIMKLA RPS27L SLC25A10 SMC1A STK32B TBX1 THRAP3 WNK1 ZNF134 ZNF367 ZNF451 ZNF521
Column: 12864_2024_10508_MOESM4_ESM.xlsx-Sheet1-Unnamed_815

Genes (29): CBX4 DIRAS1 ENOSF1 FRS2 MRPL39 MYLK2 NEU2 NME6 NMNAT2 NT5E PARP14 PFKM PMS1 PRKAA2 QRSL1 RAD51B RBM10 RCOR2 RIOK1 RPS6 SLC25A11 SMC1B STK32C TBX2 THRB ZNF143 ZNF385D ZNF526 ZNF536
Column: 12864_2024_10508_MOESM4_ESM.xlsx-Sheet1-Unnamed_816

Genes (29): CC2D1A ENPP1 ESYT1 FRS3 MSH2 MYLK4 NEU3 NME7 NMNAT3 NTRK1 PARP16 PFKP PMS2 PRKACA RAB10 RAD51D RBM11 RDX RIOK2 RPS6KA1 SLC25A22 SMC2 STK33 TBX6 TLE4 ZNF165 ZNF408 ZNF554 ZNF558
Column: 12864_2024_10508_MOESM4_ESM.xlsx-Sheet1-Unnamed_817

Genes (29): CDX2 ENPP2 GABARAP GABRA5 MSH3 MYO10 NGLY1 NMNAT1 NMRK2 NTRK2 PARP8 PGD PMVK PRKACB RAB12 RAD52 RBPMS RECQL5 RIOK3 RPS6KA3 SLC25A33 SMC3 STK35 TCF7 TLX1 ZNF175 ZNF41 ZNF565 ZNF566
Column: 12864_2024_10508_MOESM4_ESM.xlsx-Sheet1-Unnamed_818

Genes (30): CEBPE ENPP3 GAS6 GJA1 LONP1 MSH6 MYO16 NIT2 NMNAT3 NMT1 NTRK3 PBK PGK1 PNCK PRKAG1 RAB14 RAD54L RBPMS2 RELA RIPK1 RPTOR SLC25A51 SMC5 STK36 TEAD3 TLX2 ZNF18 ZNF410 ZNF567 ZNF575
Column: 12864_2024_10508_MOESM4_ESM.xlsx-Sheet1-Unnamed_819

Genes (31): CPSF4 ENPP5 GDF5 GJA9 LONP1 MAF1 MTG1 MYO19 NKIRAS1 NMT2 NMUR2 NUAK1 PCK1 PGK2 PNPLA3 PRKAG2 RAB15 RARA RCHY1 RFC2 RIPK2 RTKN SLC26A2 SMCHD1 STK39 TFAP4 TLX3 ZNF180 ZNF423 ZNF568 ZNF576
Column: 12864_2024_10508_MOESM4_ESM.xlsx-Sheet1-Unnamed_820

Genes (31): CREB3 ENPP7 GFRAL GJB4 MAF1 MAFG MTG2 MYO1A NKIRAS2 NNMT NOD2 NUAK2 PCMTD1 PGS1 POPDC2 PRKAG3 RAB17 RARB RDH5 RFC5 RIPK4 RUNDC1 SLC27A1 SMG1 STK4 TFDP1 TOX2 ZNF197 ZNF438 ZNF572 ZNF579
Column: 12864_2024_10508_MOESM4_ESM.xlsx-Sheet1-Unnamed_821

Genes (31): CREB3L4 ENTPD1 GH1 GJC1 MAFG MED8 MTHFD1 MYO1B NLN NOL9 NOS1 NUBP1 PCMTD2 PHGDH POR PRKAR1A RAB19 RAX RELA RFXANK RNLS SBF2 SLC2A10 SNRK STK40 THAP11 TOX3 ZNF213 ZNF445 ZNF577 ZNF599
Column: 12864_2024_10508_MOESM4_ESM.xlsx-Sheet1-Unnamed_822

Genes (31): DEAF1 ENTPD7 GIPC1 GJC2 MED8 MEIS3 MTHFD1L MYO1C NME1 NOS2 NPR1 NUBPL PCSK1 PHKG2 PPCDC PRKAR1B RAB1A RBAK RGCC RHCG ROCK1 SCG2 SLC2A2 SNRNP200 STKLD1 TP53BP1 TWIST1 ZNF219 ZNF449 ZNF583 ZNF614
Column: 12864_2024_10508_MOESM4_ESM.xlsx-Sheet1-Unnamed_823

Genes (31): E2F1 EP300 GLMN GRIK5 MEIS3 MEOX2 MTIF2 MYO1D NOTUM NPR1 NPR2 NVL PCSK2 PI4K2A PPIP5K1 PRKAR2A RAB20 RBBP8 RGP1 RILPL2 ROCK2 SCG5 SLC2A3 SOAT1 STRADA TP63 USF1 ZNF23 ZNF467 ZNF623 ZNF629
Column: 12864_2024_10508_MOESM4_ESM.xlsx-Sheet1-Unnamed_824

Genes (31): E2F8 EP400 GMFG GRIN2C MEOX2 MMP12 MTOR MYO1E NPEPL1 NPR2 NRK OAS2 PCSK4 PI4K2B PPIP5K2 PRKAR2B RAB21 RBPJ RHEB RIPK1 ROR1 SCGB1A1 SLC2A4 SPAST STRADB TP73 USF2 ZNF232 ZNF483 ZNF630 ZNF672
Column: 12864_2024_10508_MOESM4_ESM.xlsx-Sheet1-Unnamed_825

Genes (31): AFG2A EGR2 EPDR1 GNA11 GRIN3B MMP12 MNT MTPAP MYO1G NPEPPS NRK NRP1 OBSCN PCSK5 PIF1 PRIM1 PRKCA RAB22A RBPJL RHOA RIPK2 ROR2 SCN2B SLC2A7 STYK1 TRIM13 ZBTB1 ZNF239 ZNF484 ZNF639 ZNF691
Column: 12864_2024_10508_MOESM4_ESM.xlsx-Sheet1-Unnamed_826

Genes (31): AFG2B EHMT2 EPHA1 GNAT2 ITPR3 MNT MTERF3 MTR MYO1H NRAS NRP1 NRP2 OLA1 PCSK6 PIK3C2A PRKAA2 PRKCB RAB23 RC3H2 RHOBTB3 RIPOR2 ROS1 SCN3B SLC34A1 SUCLA2 TRIM14 ZBTB14 ZNF248 ZNF496 ZNF641 ZNF692
Column: 12864_2024_10508_MOESM4_ESM.xlsx-Sheet1-Unnamed_827

Genes (31): ELK4 EPHA2 GNAZ KCNIP2 MTERF3 MTRR MXD3 MYO3B NRDC NRP2 NSD1 OPA1 PCSK7 PIK3C2B PRKACA PRKCD RAB26 REL RHOD RNF135 RPS6KA1 SCN4B SLC35B2 SPEG SUCLG2 TRIM21 ZBTB17 ZNF3 ZNF510 ZNF644 ZNF7
Column: 12864_2024_10508_MOESM4_ESM.xlsx-Sheet1-Unnamed_828

Genes (31): ELL3 EPHA3 GNRH1 KCNJ10 MUSK MXD3 MYO5A NEUROD4 NRIP2 NSD2 NSF ORC1 PCSK9 PIK3C2G PRKACB PRKCE RAB27A RELA RHOG RNF17 RPS6KA2 SEC23A SLC35D3 SPG7 SWAP70 TRIM24 ZBTB24 ZNF300 ZNF513 ZNF648 ZNF76
Column: 12864_2024_10508_MOESM4_ESM.xlsx-Sheet1-Unnamed_829

Genes (31): EPHA4 ESRRA GPHA2 KCNJ13 MYH1 MYO5B NEUROD4 NFAT5 NSD3 NSF NT5C2 ORC4 PDGFRA PIK3C3 PRKAG1 PRKCH RAB27B REPIN1 RHOH RNF41 RPS6KA3 SEC23B SLC35E1 SPHK1 SYK TRIM25 ZBTB25 ZNF319 ZNF516 ZNF652 ZNF768
Column: 12864_2024_10508_MOESM4_ESM.xlsx-Sheet1-Unnamed_830

Genes (31): EPHA5 ETV7 GRAP KCNK17 MYH11 MYO5C NFAT5 NFYC NSMCE1 NT5C1A NTRK1 P2RX1 PDGFRB PIK3CA PRKAG2 PRKCI RAB28 REV3L RIC1 ROBO1 RPS6KA4 SEMA3C SLC35E2B SPO11 SYN1 TRIM37 ZBTB32 ZNF322 ZNF518A ZNF655 ZNF786
Column: 12864_2024_10508_MOESM4_ESM.xlsx-Sheet1-Unnamed_831

Genes (31): EPHA6 FEZF2 GSK3A KCNK4 MYH14 MYO6 NFYC NKX2-1 NSMCE2 NT5C2 NTRK2 P2RX3 PDIA2 PIK3CB PRKAG3 PRKCQ RAB29 REXO4 RIMS1 ROPN1L RPS6KA5 SEMA3E SLC35E4 SRC SYN2 TRIM62 ZBTB39 ZNF329 ZNF518B ZNF662 ZNF853
Column: 12864_2024_10508_MOESM4_ESM.xlsx-Sheet1-Unnamed_832

Genes (31): EPHA7 FOXA1 HCST KCNK7 MYH15 MYO7A NKX2-1 NKX3-1 NSUN2 NT5C3A NTRK3 P2RX4 PDIA3 PIK3CD PRKAR1A PRKCZ RAB2A RFC1 RIMS2 RPIA RPS6KA6 SEMA3G SLC38A3 SRCAP SYN3 TRIM8 ZBTB48 ZNF333 ZNF521 ZNF664 ZNF891
Column: 12864_2024_10508_MOESM4_ESM.xlsx-Sheet1-Unnamed_833

Genes (32): EPHB1 FOXA3 HNF4A KCNN1 LONRF1 MYH2 MYO7B NKX3-1 NKX6-2 NSUN4 NT5DC1 NUAK1 P2RX5 PDIA4 PIK3CG PRKAR1B PRKD1 RAB30 RFC2 RIMS3 RPS6KB1 RRAGA SEMA4A SLC39A1 SRPK2 TAOK1 TRIP4 ZBTB7B ZNF34 ZNF536 ZNF667 ZSCAN10
Column: 12864_2024_10508_MOESM4_ESM.xlsx-Sheet1-Unnamed_834

Genes (32): EPHB2 FOXC2 HSP90B1 KCNQ4 LONRF2 MYH7 MYO9A NKX6-2 NPAS1 NSUN7 NT5DC3 NUAK2 P2RX6 PDIA5 PIK3R4 PRKAR2A PRKDC RAB31 RFC3 RIMS4 RPS6KB2 RRM1 SEMA4F SLC39A13 STK10 TAOK3 TRPS1 ZFP90 ZNF35 ZNF554 ZNF668 ZSCAN25
Column: 12864_2024_10508_MOESM4_ESM.xlsx-Sheet1-Unnamed_835

Genes (32): EPHB3 FOXJ2 HYAL2 KCNS1 LONRF3 MYH7B MYO9B NPAS1 NR1I3 NT5C2 NT5E NUBP1 P2RX7 PDIA6 PIKFYVE PRKAR2B PRKG1 RAB33A RFC4 RIN3 RPS6KC1 RRM2B SEMA4G SLC39A2 STK11 TARS2 TSHZ1 ZGPAT ZNF354A ZNF566 ZNF683 ZSCAN30
Column: 12864_2024_10508_MOESM4_ESM.xlsx-Sheet1-Unnamed_836

Genes (31): EPHB4 FOXK2 ICAM1 KCNS2 LOXL1 MYH9 N4BP2 NR1I3 NR2E1 NT5M NTMT1 NUBPL PAICS PDIK1L PIM2 PRKCA PRKG2 RAB37 RFC5 RINL RPS6KL1 RXRA SEMA5B SLC39A4 STK17A TBCK TSHZ3 ZIC1 ZNF358 ZNF567 ZNF704
Column: 12864_2024_10508_MOESM4_ESM.xlsx-Sheet1-Unnamed_837

Genes (31): EPHB6 FOXS1 ICAM3 LETM1 LOXL3 MYLK NADSYN1 NR2E1 NR2F1 NTRK1 NUDT13 NVL PAK2 PDILT PIM3 PRKCB PRKX RAB38 RFX2 RIOK3 RRM1 RYR2 SEMA6A SLC39A5 STK17B TCP1 TWIST2 ZNF10 ZNF362 ZNF568 ZNF711
Column: 12864_2024_10508_MOESM4_ESM.xlsx-Sheet1-Unnamed_838

Genes (29): EPHX2 GATA1 LOXL4 MYLK2 NAPEPLD NR2F1 NR2F6 NTRK2 NUDT15 OAS2 PAK3 PDK2 PIP4K2A PRKCD PRP4K RAB39A RFX3 RIPK1 RTCA S100A10 SEMA7A SLC39A7 STK24 TDG UBP1 ZNF133 ZNF382 ZNF572 ZNF713
Column: 12864_2024_10508_MOESM4_ESM.xlsx-Sheet1-Unnamed_839

Genes (30): EPS15 GFI1B IFNB1 LPCAT1 MYLK4 NARS2 NR2F6 NRL NTRK3 NUDT16 OBSCN PAK4 PDK3 PIP4K2B PRKCE PRPS1 RAB3B RFX5 RIPK2 RUNX1 S100A11 SERPINA1 SLC39A9 STK26 TEC URI1 ZNF134 ZNF384 ZNF577 ZNF75D
Column: 12864_2024_10508_MOESM4_ESM.xlsx-Sheet1-Unnamed_840

Genes (30): EPS15L1 GMEB1 LPCAT2 LRRC8E MYO10 NAV2 NRL NUAK1 NUDT19 OLA1 OVOL1 PAK5 PDK4 PIP4K2C PRKCH PSKH1 RAB3C RFX6 RND1 RUNX2 S100Z SERPINA11 SLC44A2 STK3 TEK USF3 ZNF143 ZNF404 ZNF583 ZNF764
Column: 12864_2024_10508_MOESM4_ESM.xlsx-Sheet1-Unnamed_841

Genes (30): ERAL1 GTF2A1 LPL MCOLN1 MYO16 NAV3 NUAK2 NUDT5 OPA1 OVOL1 PAK6 PATZ1 PDP1 PIP5K1A PRKCI PSMC1 RAB40C RFX7 RND2 RUNX3 SACS SERPINA5 SLC4A11 STK31 TESK1 USP16 ZNF165 ZNF526 ZNF629 ZNF770
Column: 12864_2024_10508_MOESM4_ESM.xlsx-Sheet1-Unnamed_842

Genes (31): ERAP1 HAND1 IFNK LPP MFSD12 MYO19 NAXD NUDT5 NUDT7 ORC1 PAN3 PATZ1 PDPK1 PER3 PIP5K1B PRKCQ PSMC2 RAB43 RFX8 RND3 RUVBL1 SAFB2 SERPINA6 SLC4A2 STK32A TESK2 UXT ZNF175 ZNF558 ZNF630 ZNF771
Column: 12864_2024_10508_MOESM4_ESM.xlsx-Sheet1-Unnamed_843

Genes (30): ERAP2 HES2 LPXN MYO1A NCEH1 NUDT8 NYAP1 OVGP1 PANK1 PDXP PER3 PHOX2A PIP5K1C PRKCZ PSMC6 RAB5C RFXANK RNF13 RYK SAMHD1 SERPINA7 SLC33A2 SLC4A9 STK32B TEX14 VAX1 ZNF18 ZNF565 ZNF639 ZNF777
Column: 12864_2024_10508_MOESM4_ESM.xlsx-Sheet1-Unnamed_844

Genes (31): ERBB2 HES3 IL12A LRP1 MYO1B NCF1 NUDT9 OAS1 P2RX1 PANK3 PDZRN3 PHOX2A PIP5KL1 PITX3 PRKD1 PSTK RAB6A RLF RNF138 SARS2 SAT1 SERPINB1 SLC51B SLC67A2 STK32C TGFBR1 VAX2 ZNF180 ZNF575 ZNF641 ZNF782
Column: 12864_2024_10508_MOESM4_ESM.xlsx-Sheet1-Unnamed_845

Genes (31): ERBB3 HES7 IL17F LRP1B MYO1C NDUFS2 NEK1 NUGGC OAS2 P2RX3 PANK4 PEAK1 PITX3 PKDCC POLR2A PRKDC PTK2 RAB6B RNF138 RNF139 SAV1 SBK1 SERPINB10 SLC52A2 STK33 TGFBR2 VDR ZNF197 ZNF599 ZNF644 ZNF79
Column: 12864_2024_10508_MOESM4_ESM.xlsx-Sheet1-Unnamed_846

Genes (31): ERBB4 HIF3A IL2 LRP2 MYO1D NDUFS3 NEK10 NVL OASL P2RX4 PAPOLA PELI1 PKMYT1 POLR2A PRDX5 PRKG1 PTK7 RAB7A RNF14 RORA SBF2 SCYL2 SERPINB11 SLC5A1 STK35 THG1L VEZF1 ZNF213 ZNF614 ZNF648 ZNF792
Column: 12864_2024_10508_MOESM4_ESM.xlsx-Sheet1-Unnamed_847

Genes (31): ERCC3 HNF4A IL21 LRP4 MYO1E NDUFV1 NEK11 NYNRIN OAT P2RX5 PAPOLG PELI2 PKN2 PRDX5 PRKG2 PTPA RAB7B RARG RNF144A RORB SCARB2 SCYL3 SERPINB12 SLC5A4 STK36 TIE1 VGLL2 ZNF219 ZNF623 ZNF652 ZNF81
Column: 12864_2024_10508_MOESM4_ESM.xlsx-Sheet1-Unnamed_848

Genes (31): ERCC6 HOXA11 IL23R LRP8 MYO1G NDUFV2 NEK2 OBSCN OC90 P2RX6 PAPSS1 PELI3 PKN3 PRKX PYGL RAB8A RARG RBL1 RNF152 RORC SCUBE1 SEPHS1 SERPINB2 SLC6A9 STK39 TK2 VSX2 ZNF23 ZNF655 ZNF672 ZNF84
Column: 12864_2024_10508_MOESM4_ESM.xlsx-Sheet1-Unnamed_849

Genes (31): ERCC6L HOXA4 IL27 LRRK2 MYO1H NEK3 NOX5 OCRL OGT P2RX7 PAPSS2 PEPD PLK2 PRP4K QRSL1 RAB8B RBL1 RELB RNF180 RPA1 SCYL3 SERPINB5 SGK1 SLC9A5 STK4 TKFC WBP2 ZNF232 ZNF662 ZNF691 ZSCAN20
Column: 12864_2024_10508_MOESM4_ESM.xlsx-Sheet1-Unnamed_850

Genes (31): ERCC6L2 HOXA7 IL5 LRSAM1 MYO3B NEK5 OGG1 OLAH ORAI1 PAICS PARP1 PGC PLK3 PRPS1 RAB10 RAB9A RELB RFX1 RNF217 RPA2 SDC1 SERPINB7 SGK2 SLC9A8 STK40 TLK1 WDR43 ZNF239 ZNF664 ZNF692 ZSCAN29
Column: 12864_2024_10508_MOESM4_ESM.xlsx-Sheet1-Unnamed_851

Genes (31): ACTN4 ERO1A HOXB3 IL6ST LTA4H MYO5A NEK6 OLA1 OSGEPL1 P2RX2 PAK2 PARS2 PGK1 PLXNA1 PSKH1 RAB12 RAB9B RFX1 RNF10 RNF41 RPS3 SDC2 SERPINB9 SHPRH STKLD1 SV2C TLK2 WDR77 ZNF248 ZNF667 ZNF7
Column: 12864_2024_10508_MOESM4_ESM.xlsx-Sheet1-Unnamed_852

Genes (31): APEX1 ESCO1 HOXB7 INHA LTBP1 MYO5B NEK7 OLAH OTC PAK3 PANX2 PBK PGPEP1L PLXNA2 PSMC1 RAB14 RABL3 RNF10 ROCK1 RPTOR RUVBL2 SDC3 SERPINC1 SIK1 STRADA SVOP TNIK WIZ ZNF3 ZNF668 ZNF76
Column: 12864_2024_10508_MOESM4_ESM.xlsx-Sheet1-Unnamed_853

Genes (31): ASCL4 ESR1 HOXC10 INHBC LTBP2 MYO5C NEK8 OMA1 OXCT1 PAK4 PC PCTP PHEX PLXNA4 PSMC2 RAB15 RAC1 ROCK2 RREB1 RUVBL2 SCRT1 SDCBP SERPINE2 SIK3 STRADB TAP2 TNK2 WT1 ZNF300 ZNF683 ZNF768
Column: 12864_2024_10508_MOESM4_ESM.xlsx-Sheet1-Unnamed_854

Genes (31): ATF2 ESR2 HOXC12 IRAK4 LTF MYO6 NEK9 OPA1 OXSM PAK5 PCCA PGRMC2 PHF2 PLXNB1 PSMC6 RAB17 RAC2 ROR2 RRN3 SCRT1 SDCBP2 SERPINE3 SIL1 SOX4 STYK1 TMC6 TOP2A WTIP ZNF319 ZNF704 ZNF786
Column: 12864_2024_10508_MOESM4_ESM.xlsx-Sheet1-Unnamed_855

Genes (31): ATMIN ESRRB HOXC13 ITGA7 LVRN MYO7A NFS1 ORC1 PACSIN2 PAK6 PCK1 PHF8 PKD1L2 PLXNB3 PSTK RAB19 RAD17 ROS1 RTF1 SDS SERPING1 SIRT1 SOX4 SP1 SUCLA2 TOMM40 TOP2B WWC1 ZNF322 ZNF711 ZNF821
Column: 12864_2024_10508_MOESM4_ESM.xlsx-Sheet1-Unnamed_856

Genes (31): ATOH7 ESRRG HOXC8 ITGB1BP1 LYAR MYO7B NIM1K OTOG PAFAH1B2 PAN3 PCK2 PHKA1 PLSCR1 PLXNC1 PTK2 RAB1A RAD50 RPA2 RUNX1 SDSL SERPINH1 SIRT2 SP1 SREBF1 SUCLG2 TOMM40L TOR2A WWOX ZNF329 ZNF713 ZNF853
Column: 12864_2024_10508_MOESM4_ESM.xlsx-Sheet1-Unnamed_857

Genes (31): BCL6B ESYT2 HOXD11 IZUMO1 MAN1A1 MYO9A NKIRAS1 OTOGL PAK2 PANK1 PCYOX1 PHKG2 PMS1 PRELID1 PTK7 RAB20 RAD51 RPH3A RUNX2 SEC13 SERPINI1 SIRT4 SREBF1 STAT6 SWAP70 TOMM70 TP53RK WWTR1 ZNF333 ZNF75D ZNF891
Column: 12864_2024_10508_MOESM4_ESM.xlsx-Sheet1-Unnamed_858

Genes (31): BNC1 ETFA HOXD12 JCHAIN MAN1A2 MYO9B NKIRAS2 OTUB2 PAK3 PANK3 PDE10A PHLPP1 PMS2 PRELID3A PTPA RAB21 RAD51B RPH3AL RUNX3 SELENOK SERPINI2 SIRT5 STAT6 SYK TBR1 TPK1 TRPM4 XPC ZNF34 ZNF764 ZSCAN10
Column: 12864_2024_10508_MOESM4_ESM.xlsx-Sheet1-Unnamed_859

Genes (31): BRF2 ETFDH HOXD13 LAG3 MAN1C1 N4BP2 NLK OTUD1 PAK4 PANK4 PDE11A PHLPP2 PMVK PSTPIP2 PYGL RAB22A RAD51D RPRD1B RXRA SEPHS1 SESN2 SIRT7 SYN1 TBR1 TBX1 TRAP1 VDAC1 YAP1 ZNF35 ZNF770 ZSCAN25
Column: 12864_2024_10508_MOESM4_ESM.xlsx-Sheet1-Unnamed_860

Genes (29): CALCOCO1 ETNPPL HSF1 LCK MAN2A1 NADSYN1 NME1 OTUD3 PAK5 PAPOLA PDE2A PIAS1 PNCK QRSL1 RAB23 RAD54B RASA3 RPRD2 RXRG SFRP2 SLC22A4 SYN2 TBX1 TBX2 TRIB1 YY1 ZNF354A ZNF771 ZSCAN30
Column: 12864_2024_10508_MOESM4_ESM.xlsx-Sheet1-Unnamed_861

Genes (29): CBX4 EWSR1 HSF5 LGALS8 MAN2A2 NARS2 NME2 OTUD4 PAK6 PAPOLG PDE4B PIAS2 PNPLA3 RAB10 RAB26 RAD54L RPS19BP1 RYBP SCN1B SERPINC1 SGK2 SLC22A5 SYN3 TBX2 TBX6 TRIB2 ZBTB11 ZNF358 ZNF777
Column: 12864_2024_10508_MOESM4_ESM.xlsx-Sheet1-Unnamed_862

Genes (29): CC2D1A EXO1 JUNB LIF MAN2B1 NAV2 NME4 OTUD5 PAN3 PAPSS1 PDE4D PIAS4 POLA1 RAB12 RAB27A RALA RPS3 SALL1 SEC61A2 SETX SGSM1 SLFN11 TAOK1 TBX6 TCF7 TRIO ZBTB16 ZNF362 ZNF782
Column: 12864_2024_10508_MOESM4_ESM.xlsx-Sheet1-Unnamed_863

Genes (28): CDX2 EXOC1 KAT7 MAN2B2 NAV3 NME6 OTUD6A PANK1 PAPSS2 PDE6H PIK3C3 POPDC2 RAB14 RAB27B RALB RPS6KA3 SALL2 SFPQ SH2D3A SLC10A6 SLK TAOK3 TCF7 TEAD3 TRIT1 ZBTB18 ZNF382 ZNF79
Column: 12864_2024_10508_MOESM4_ESM.xlsx-Sheet1-Unnamed_864

Genes (28): CEBPE EXOC7 KLF1 MAN2C1 NAXD NME7 OTUD6B PANK3 PARS2 PDGFRA PIK3CB POR RAB15 RAB28 RAN RPTOR SALL3 SFRP1 SH2D3C SLC13A5 SMARCA1 TARS2 TEAD3 TFAP4 TRPM6 ZBTB2 ZNF384 ZNF792
Column: 12864_2024_10508_MOESM4_ESM.xlsx-Sheet1-Unnamed_865

Genes (28): CPSF4 EXOG LHX8 MAP3K1 NAXE NMNAT1 OTUD7A PANK4 PBK PDGFRB PIK3CG PPIP5K1 RAB17 RAB29 RAP1A RRAGA SAMHD1 SFTPD SH3BP1 SLC16A10 SMARCA4 TBCK TFAP4 TFDP1 TRPM7 ZBTB20 ZNF404 ZNF81
Column: 12864_2024_10508_MOESM4_ESM.xlsx-Sheet1-Unnamed_866

Genes (28): CREB3 EXT1 LMNB1 LRTM2 MAP3K13 NEK1 NMNAT3 OTULIN PAPOLA PC PDIK1L PIK3R4 PPIP5K2 RAB19 RAB2A RAP1B RRAGB SAP30 SH3BP4 SLC16A11 SMARCA5 TCP1 TFDP1 THAP11 TTBK1 ZBTB21 ZNF451 ZNF84
Column: 12864_2024_10508_MOESM4_ESM.xlsx-Sheet1-Unnamed_867

Genes (28): CREB3L4 EXTL2 LTB MAP3K20 NEK10 NMUR2 OVCH2 PAPOLG PCCA PDK2 PIKFYVE PRKAA2 RAB1A RAB30 RAP2C RRAGD SAP30L SH3BP5 SH3GL2 SLC16A13 SMARCAD1 TDG THAP11 TTBK2 TWIST1 ZBTB26 ZNF526 ZSCAN20
Column: 12864_2024_10508_MOESM4_ESM.xlsx-Sheet1-Unnamed_868

Genes (29): DEAF1 EYA1 LONRF1 MAP3K7 MED1 NEK11 NOS1 PADI1 PAPSS1 PCK1 PDK3 PIM2 PRKACA RAB20 RAB31 RARS2 RRN3 SATB1 SH3GL3 SH3PXD2A SLC16A3 SMARCAL1 TEC TTF2 TWIST1 UHRF1 ZBTB3 ZNF558 ZSCAN29
Column: 12864_2024_10508_MOESM4_ESM.xlsx-Sheet1-Unnamed_869

Genes (29): ACD E2F1 EYA2 LONRF2 MARK1 METRNL NEK2 NOS2 PADI2 PAPSS2 PCK2 PDK4 PIM3 PRKACB RAB21 RAB33A RASEF RTF1 SATB2 SH3GLB1 SH3PXD2B SLC17A3 SMC1A TEK TTK UHRF1 USF2 ZBTB33 ZNF565
Column: 12864_2024_10508_MOESM4_ESM.xlsx-Sheet1-Unnamed_870

Genes (29): ACTN4 E2F8 EYA3 LONRF3 MARK2 MFAP4 NEK3 NPR1 PADI3 PARP1 PCSK6 PDPK1 PIN4 PRKAG1 RAB22A RAB37 RASL10A RTKN SBNO1 SH3GLB2 SIL1 SLC17A4 SMC1B TESK1 TTLL9 USF2 ZBTB1 ZBTB34 ZNF575
Column: 12864_2024_10508_MOESM4_ESM.xlsx-Sheet1-Unnamed_871

Genes (29): APEX1 EGR2 EYA4 LOXL1 MASP1 MLN NEK5 NPR2 PADI4 PARP11 PDCD5 PDXK PIP PRKAG2 RAB23 RAB38 RASL10B RTN4 SBNO2 SHMT1 SIN3A SLC17A5 SMC2 TESK2 TWF1 ZBTB1 ZBTB14 ZBTB37 ZNF576
Column: 12864_2024_10508_MOESM4_ESM.xlsx-Sheet1-Unnamed_872

Genes (29): ASCL4 EHMT2 F10 LOXL3 MASP2 MYD88 NEK6 NPR3 PADI6 PARP14 PDE10A PEAK1 PITRM1 PRKAG3 RAB26 RAB39A RASL11A RUSC2 SDE2 SIAH1 SIPA1 SLC17A6 SMC3 TEX14 TXK ZBTB14 ZBTB17 ZBTB38 ZNF579
Column: 12864_2024_10508_MOESM4_ESM.xlsx-Sheet1-Unnamed_873

Genes (30): ATF2 ELK4 F13A1 LONP1 LOXL4 MAST1 NEK7 NF2 NQO2 PAFAH1B1 PARP16 PDE11A PFKFB1 PJA1 PRKAR1A RAB27A RAB3B RASL11B RUVBL1 SETBP1 SIL1 SIPA1L1 SLC18B1 SMC5 TGFBR1 TYK2 ZBTB17 ZBTB24 ZBTB46 ZNF599
Column: 12864_2024_10508_MOESM4_ESM.xlsx-Sheet1-Unnamed_874

Genes (30): ATMIN ELL3 F2 LPCAT1 MAF1 MAST2 NEK8 NISCH NR1H4 PAFAH2 PARP4 PDE2A PFKFB2 PJA2 PRKAR1B RAB27B RAB3C RASL12 RXRA SETDB2 SIPA1L2 SIRT1 SLC1A5 SMCHD1 TGFBR2 TYRO3 ZBTB24 ZBTB25 ZBTB47 ZNF614
Column: 12864_2024_10508_MOESM4_ESM.xlsx-Sheet1-Unnamed_875

Genes (30): ATOH7 ESRRA F5 LPCAT2 MAFG MAST3 NEK9 NR2F2 NRTN PALD1 PARP8 PDE4B PFKFB3 PKDCC PRKAR2A RAB28 RAB40C RBKS RYR2 SETX SIPA1L3 SLAMF1 SLC22A16 SMG1 THG1L UBA1 ZBTB25 ZBTB32 ZBTB49 ZNF623
Column: 12864_2024_10508_MOESM4_ESM.xlsx-Sheet1-Unnamed_876

Genes (30): BCL6B ETV7 F7 LPL MAT1A MED8 NFS1 NRK NTF4 PAMR1 PBK PDE4D PFKFB4 PKMYT1 PRKAR2B RAB29 RAB43 RECQL5 SAE1 SFMBT2 SLC11A1 SLC22A17 SLC30A1 SNRK TIE1 UBA2 ZBTB32 ZBTB39 ZBTB5 ZNF628
Column: 12864_2024_10508_MOESM4_ESM.xlsx-Sheet1-Unnamed_877

Genes (30): BNC1 F8 FEZF2 LPP MAT2A MEIS3 NIM1K NSF NXPH4 PAN3 PCED1A PDE6H PFKL PKN2 PRKCA RAB2A RAB5C REM1 SASH1 SFPQ SLC16A2 SLC22A6 SLC5A3 SNRNP200 TK2 UBA6 ZBTB39 ZBTB48 ZBTB6 ZNF672
Column: 12864_2024_10508_MOESM4_ESM.xlsx-Sheet1-Unnamed_878

Genes (30): BRF2 F9 FOXA1 LPXN MATN1 MEOX2 NHERF1 NKIRAS1 NT5C2 OSM PAPLN PCIF1 PDGFRA PFKM PKN3 PRKCB RAB30 RAB6A RERG SBF2 SHPRH SLC16A7 SLC22A8 SOAT1 TKFC UBE2A ZBTB48 ZBTB7A ZBTB7B ZNF691
Column: 12864_2024_10508_MOESM4_ESM.xlsx-Sheet1-Unnamed_879

Genes (30): CALCOCO1 FA2H FOXA3 LRP1 MATN2 MMP12 NKIRAS2 NTRK1 OSMR PAPPA PCK1 PDGFRB PFKP PLAT PRKCD RAB31 RAB6B RERGL SCAF4 SIM1 SLC1A1 SLC23A3 SLIT2 SORD TLK1 UBE2B ZBTB7B ZBTB7C ZBTB8B ZNF692
Column: 12864_2024_10508_MOESM4_ESM.xlsx-Sheet1-Unnamed_880

Genes (30): CBX4 FABP1 FOXC2 LRP1B MATN3 MNT NLK NTRK2 P2RY1 PAPPA2 PCMTD1 PDIK1L PGD PLAU PRKCE RAB33A RAB7A RFC1 SCAF8 SIM2 SLC25A10 SLC25A12 SLPI SPAST TLK2 UBE2C ZBTB8A ZBTB8B ZFP90 ZNF7
Column: 12864_2024_10508_MOESM4_ESM.xlsx-Sheet1-Unnamed_881

Genes (30): AFG2A CC2D1A FABP2 FOXJ2 LRP2 MATN4 MTERF3 NME1 NTRK3 PARG PCMTD2 PDK2 PGK1 PILRA PLG PRKCH RAB37 RAB7B RFC2 SCARB2 SIN3A SLC25A11 SLC25A13 SLX4 TNIK UBE2D2 ZC3H8 ZFP90 ZGPAT ZNF76
Column: 12864_2024_10508_MOESM4_ESM.xlsx-Sheet1-Unnamed_882

Genes (30): AFG2B CDX2 FABP4 FOXK2 LRP4 MATR3 MXD3 NME2 NUAK1 PARK7 PCYT1B PDK3 PGK2 PLA2G1B PLK2 PRKCI RAB38 RAB8A RFC4 SCN5A SIRT1 SLC25A22 SLC2A1 SMAD6 TNK2 UBE2D4 ZEB1 ZGPAT ZIC1 ZNF768
Column: 12864_2024_10508_MOESM4_ESM.xlsx-Sheet1-Unnamed_883

Genes (30): CEBPE FABP5 FOXS1 LRP8 MBD1 MYF6 NME4 NUAK2 PARL PDGFRA PDK4 PGS1 PLAUR PLK3 PRKCQ RAB39A RAB8B RFC5 SELENOS SIX1 SLC25A33 SLC30A2 SMAD7 SPEG TOP2A UBE2E2 ZFAT ZIC1 ZIC4 ZNF786
Column: 12864_2024_10508_MOESM4_ESM.xlsx-Sheet1-Unnamed_884

Genes (30): CHCHD2 FAH GATA1 LRRK2 MBNL1 NEUROD4 NME6 NUBP1 PARN PDGFRB PDPK1 PHGDH PLOD1 PLSCR1 PRKCZ RAB3B RAB9A RFK SELL SIX2 SLC25A51 SLC30A8 SMAP2 SPG7 TOP2B UBE2E3 ZFHX2 ZIC4 ZNF10 ZNF821
Column: 12864_2024_10508_MOESM4_ESM.xlsx-Sheet1-Unnamed_885

Genes (30): CHTOP FAM20C GFI1B LRSAM1 MBNL2 NFAT5 NME7 NUBPL PCSK1 PDHX PDXK PHKG2 PLOD2 PPY PRKD1 RAB3C RAB9B RHEB SERPINA5 SIX3 SLC26A2 SLC31A1 SNCA SPHK1 TOR2A UBE2F ZFHX3 ZNF10 ZNF133 ZNF853
Column: 12864_2024_10508_MOESM4_ESM.xlsx-Sheet1-Unnamed_886

Genes (30): CPSF4 FAN1 GMEB1 LTA4H MBNL3 NFYC NMNAT1 NUDT16 PCSK2 PDIK1L PEAK1 PI4K2A PM20D2 PRKDC PSMC5 RAB40C RABL3 RHEBL1 SERPINB9 SIX4 SLC27A1 SLC4A1 SNF8 SPO11 TP53RK UBE2G2 ZFHX4 ZNF133 ZNF134 ZNF891
Column: 12864_2024_10508_MOESM4_ESM.xlsx-Sheet1-Unnamed_887

Genes (30): CREB3 FANCL GTF2A1 LTBP1 MBTD1 NKX2-1 NMNAT3 NVL PCSK4 PDK2 PFKFB1 PI4K2B PML PRKG1 PTCH2 RAB43 RAC1 RHOA SERPINC1 SIX6 SLC2A10 SLC51A SOCS3 SRC TPK1 UBE2H ZFP1 ZNF134 ZNF143 ZSCAN10
Column: 12864_2024_10508_MOESM4_ESM.xlsx-Sheet1-Unnamed_888

Paper: PMC11167949 (part 18 of 24)
